Paper: PMC11148222
Gene lists read by software from the paper's tables and supplementary files (Rummagene). Names were converted to human gene symbols, whatever the organism studied; row order is not kept.

Column: fonc-14-1335401.nxml-Table_2-Unnamed_0
Genes (7): BCAT1, GLUL, GRIA1, GRIA2, GRIK1, GRIK4, GRM3

Column: DataSheet_1.pdf-2-Gene
Genes (31): BCAT1, GAPDH, GLUL, GRIA1, GRIA2, GRIA3, GRIA4, GRIK1, GRIK2, GRIK3, GRIK4, GRIK5, GRIN1, GRIN2A, GRIN2B, GRIN2C, GRIN2D, GRIN3A, GRIN3B, GRM1, GRM2, GRM3, GRM4, GRM5, GRM6, GRM7, GRM8, IDH1, SLC1A2, SLC7A11, TBP

Column: DataSheet_1.pdf-5-Unnamed_1
Genes (15): BCAT1, GAPDH, GLUL, GRM1, GRM2, GRM3, GRM4, GRM5, GRM6, GRM7, GRM8, IDH1, SLC1A2, SLC7A11, TBP

Column: DataSheet_1.pdf-5-Unnamed_2
Genes (11): GRIK1, GRIK2, GRIK4, GRIK5, GRIN1, GRIN2A, GRIN2B, GRIN2C, GRIN2D, GRIN3A, GRIN3B
